Paper: PMC11219856
Source: Rummagene, which extracts columns of genes from supplementary tables. Genes are given as human symbols even where the study used another organism, and not in the table's order.

Column: 41598_2024_65937_MOESM2_ESM.xlsx-Supplementary_Table_1-Supplementary_Table_1_Lactylation-related_genes
Genes (319): ACAT2, ACIN1, ADAR, ADNP, AHNAK, ALB, ALDH1A1, ALDOA, ALDOB, ALYREF, ARGLU1, ARID1A, ARID3A, ARID3B, ARPP19, BCLAF1, BOLA2, BRD4, BTF3, BZW1, BZW2, C19orf53, CACYBP, CALD1, CALM1, CALML5, CALR, CBR1, CBX3, CBX5, CCNA2, CCT5, CD2BP2, CDC5L, CDV3, CDYL, CEBPZ, CFDP1, CHD4, CHERP, CNN2, CNN3, COPS4, CRABP2, CSRP1, CSRP2, CWC15, DDX17, DDX18, DDX21, DDX39A, DDX39B, DDX3X, DDX41, DDX42, DDX46, DDX5, DECR1, DFFA, DHRS7, DHX16, DHX9, EAF1, ECHDC1, EDF1, EEF1A1, EEF1G, EEF2, EHMT2, EIF3D, EIF3J, EIF4G1, EIF4G2, EIF4H, EMG1, ENO1, ENSA, EP300, FABP5, FAM50A, FKBP3, FLYWCH2, FUBP1, G6PD, GAPDH, GATAD2A, GATAD2B, GFAP, GIGYF2, GTF2F1, GTF2I, H1-2, H1-3, H1-5, H2AJ, H2AX, H2AZ1, H2AZ2, H2BC12, H2BC13, H2BC14, H2BC15, H2BC17, H2BC18, H2BC21, H2BC26, H2BC3, H2BC5, H2BC9, H3-3A, H3C1, H3C15, H4C1, HCFC1, HDAC1, HDAC2, HDAC3, HDGF, HDGFL2, HEXIM1, HLTF, HMGA1, HMGB1, HMGN1, HMGN2, HMGN3, HMGN4, HNRNPA1, HNRNPC, HNRNPD, HNRNPF, HNRNPH1, HNRNPK, HNRNPL, HNRNPM, HNRNPU, HSDL2, HSPE1, IARS2, IFI16, IK, IKZF1, ILF2, ILF3, IRF2BP2, JMJD1C, JPT1, JPT2, KHDRBS1, KHSRP, KIF2C, KRT1, KRT10, LAP3, LCP1, LDHB, LEMD3, LGALS1, LRPPRC, LSP1, MAGOH, MAGOHB, MAP2K4, MAPRE1, MBD2, MBP, MDC1, MKI67, MNDA, MPHOSPH6, MSN, MTA1, MTA2, MYH13, NCDN, NEFL, NHLRC2, NOC3L, NOLC1, NONO, NOP2, NPM1, NSUN2, NUCKS1, NUCLEOLIN, NUDT21, NUDT5, NUP133, NUP50, PABPC1, PABPN1, PAK2, PARP1, PCBP1, PCBP2, PCMT1, PCNP, PDAP1, PDLIM1, PES1, PFKM, PFKP, PFN1, PGK1, PHC3, PHF6, PKM, POLDIP3, PPIA, PPIL4, PPM1G, PPP1CB, PPP1CC, PPP1R2B, PRAM1, PRCC, PRDX1, PRKDC, PRPF6, PSMA7, PSMC1, PSME3IP1, PTBP1, PTMA, RACGAP1, RALYL, RAN, RANBP2, RB1, RBM10, RBM14, RBM17, RBM25, RBM39, RBMX, RCC2, RECQL, RFC1, RFC4, RIMS1, RPA1, RPL13, RPL14, RPL22, RPL24, RPL29, RPL5, RPS11, RPS23, RPS27A, RRP1B, RSL1D1, S100A11, S100A4, S100A6, SAFB, SARNP, SATB1, SET, SF3A1, SF3B1, SFPQ, SH3GL1, SIRT1, SIRT2, SIRT3, SMARCA5, SMARCC1, SMARCC2, SMC3, SNRPA1, SOD1, SPR, SRP14, SRRM1, SRRM2, SSB, STMN1, SUB1, SUMO2, TCOF1, TERF2, THOC2, THRAP3, THUMPD1, TKT, TMA7, TMPO, TMSB4X, TOP2B, TP53, TPM4, TPR, TRIM28, TRIR, TSSC4, U2AF2, U2SURP, UBE2E1, UBE2M, UPF1, VARS1, VIM, WAS, WBP11, WDR33, WIZ, XPO5, XRCC4, YLPM1, ZC3H18, ZC3H4, ZMYM3, ZNF207, ZNF280C, ZNF706, ZNFX1, ZRANB2, ZYX
